Paper: PMC9380343 (part 2 of 2)
Gene lists read by software from the paper's tables and supplementary files (Rummagene). Names were converted to human gene symbols, whatever the organism studied; row order is not kept.

Column: 12859_2022_4802_MOESM2_ESM.xlsx-Prediction_results_of_agorithms-Unnamed_16
Genes (50): UPF3B ZNF517 TFAP2B TRAF4 ZNF607 ZNF582 THBS2 TUBGCP5 ZNF594 MC2R ZNF680 ZNF846 TPT1 ZNF664 ZNF623 EVPL MMP2 VWA2 ZNF837 ZNF45 RIPK3 ZNF714 ZNF544 SORBS3 ZNF492 TTN WASF1 ZNF605 ZNF835 ZNF793 RGS17 MYB ZNF689 TAOK1 ZNF443 ZNF570 ZNF613 ZNF658 RFNG TWIST1 TNFSF11 TRIO ZNF584 TAPBP ZNF491 ZNF417 ZNF620 ZNF813 PCDHB2 ZNF768

Column: 12859_2022_4802_MOESM2_ESM.xlsx-Prediction_results_of_agorithms-Unnamed_17
Genes (192): ADCY4 GNG7 TRIM21 RBBP6 CDC20 ASB18 POLR2F GNB2 SKP2 APP CBLB JAK2 PF4 RNF213 SNRPD2 PLCG1 GNG2 UBE2V1 H2AJ ADCY3 CDK7 RPS20 PTPN11 NCBP2 FBXO4 GNB3 CDC16 CCNF SNRPD1 UBA52 RPS24 FBXO2 PPBP ADCY9 POLR2E RBX1 GNGT2 NCBP1 H2AC14 TP53 UBC PPP2R1A UBE2N PRKACA SMURF2 UBA3 UBE2C PPP2CB FYN PPP2CA CDC23 FBXL3 TRIM69 POLR2J ANAPC4 GNAI2 SKP1 ANAPC13 UPF3B POLR2I H2BC5 KLHL3 SMURF1 UBE2S FIP1L1 LRSAM1 UBE2D3 GNB5 ADCY7 EP300 WSB1 GNG10 HSP90AA1 NUP133 CREBBP UBA5 ANAPC2 H2BC11 POLR2G AURKB RHOA H2AC6 FBXO22 UBE2L6 GNG4 ARRB2 AGT FBXL16 CUL2 BTRC ASB12 SRSF2 UBE2B CXCL2 CUL1 H2AZ1 CDC27 EGF UBAC1 UBB POLR2C ANAPC7 RPS19 CTNNB1 RNF14 ANAPC5 ANAPC1 UBE2D1 FBXL5 CUL3 UBE2O SIAH1 H2BC12 NEDD4L MAGOHB AVP DZIP3 FBXW8 FZR1 ADCY1 FBXW11 FBXO44 TRIM28 ADCY6 UBE2V2 GNG3 H2AC20 PRKACB ASB1 SRSF1 CDC26 RPS2 H2AX GNG13 NMUR1 RNF111 HSPA8 RAC1 GNGT1 ANAPC11 SOCS3 FBXW9 RPS27A HERC5 WWP1 GTF2F2 PIK3R3 ANAPC10 RLIM UBE2H PRPF19 CDK1 UBE2G2 GNG8 UBE2E1 RPS4X GNG12 H2BC15 SOCS1 H2BC21 RANBP2 POLR2K POLR2D H3C15 PLK1 ITCH CXCL8 POLR2B UBE2D2 KLHL11 RNPS1 GTF2F1 PMCH MAPK1 CDC42 RPS4Y1 GNB4 GNG5 H2AZ2 GNG11 C5 U2AF1L4 EGFR RNF41 MCHR1 LPAR1 FBXO6 HERC2 H2BC13 PIK3CA ADCY5 POLR2L

Column: 12859_2022_4802_MOESM2_ESM.xlsx-Prediction_results_of_agorithms-Unnamed_18
Genes (193): RPS27A MAPK3 OTC ARL3 PEX6 FYN PIK3CA POLR2G PLK1 ATOX1 PSMD1 SRC SF3A2 ACACB RPH3A TP53 NCBP2 ASIC5 ERV3-1 SLC25A27 UBA52 RAB35 POLR2B SP1 ADRB2 LAPTM5 PRKCA CYS1 POLG2 PPP2R2A SLC25A14 COQ9 CCNB1 ADCY6 RANBP2 ANO6 ALG9 BSND JUN P2RX5 KCNH2 PPP2CB RP2 CSNK1E CLCN7 HRAS CCT2 ZDHHC9 THBS1 UBB MAPK11 CDC42 APP GNAI2 ADCY5 XPO1 RNH1 ATM MED1 PIGF HSPA8 ITGB1 PTK2 EGFR PANK3 H2BC13 STOML3 H2AZ1 AKT2 LAPTM4B STOM EXTL2 EIF4E PML PAFAH1B1 NOTCH1 ACTB RPS27 UCP2 POLR2J MAPK1 TRAF2 ADCY7 ADCY9 H2AC20 IL17RA CTNNB1 FHIP1B POLR2I PLCG1 RELA MYB INS ASIC1 POLR2L EGF EDA CXCL8 IL36R APPL1 POLR2D VAMP2 AVP UBAP2 H2AC14 CDK1 LEPROTL1 ARRB1 DEFB108B ALDH18A1 POLR2F MYC MRC2 PPP1CC MAX JAK2 ITGAV TMEM50A PPP2CA CFTR MAPK8 STMN4 GNGT1 EDEM2 POLR2C EXTL3 TGFB1 CAD EP300 NPHP3 FAR2 PPP2R1A NOS3 CREBBP PTPN11 GAD1 PRKACG PIGS UCP1 AKT1 BEST1 POLR2E ATP7A COQ6 SERPINB2 PON2 CCT8 HSD11B2 POLR2K DYNLL1 GNG2 PACS2 TMEM50B GSK3B SOS1 LEPROT RAB27B PIGK PIGU GNG7 NRAS NPC1 CYCS H2AX PRKACA UGT1A9 PIK3R3 AGT UNC119B MAPK14 UBC RAC1 TRIM28 ESYT3 CSNK1D GLRA3 CDKN1B HDAC3 GCK UBE2D1 ARRB2 H3C15 PRKCB RHOA RBX1 ESR1 PRKACB HSP90AA1 ZWINT PCNA HOOK3 RB1 DRG2

Column: 12859_2022_4802_MOESM2_ESM.xlsx-Prediction_results_of_agorithms-Unnamed_19
Genes (242): CZIB ABITRAM PPM1L SLC38A2 FHIT VAPA ACOT13 SLC12A4 MYO16 CHML SLC19A3 NUDT11 FAM91A1 ASIC1 METTL1 DHPS CD27 MTNAP1 OTC RNASE1 CRYZ NPHP3 CD70 ZFR HSD11B2 UROC1 PEX11B ALCAM CLIC5 SIAE RAB35 DNAJC17 NTNG2 MTERF4 DDHD2 TPRN KCNK2 FUCA1 CARS2 CD6 TAPT1 CORO1A UGGT2 ENPP4 EDA IGF2BP1 RBM10 ALG11 RAB27B EPM2A SDF4 CIC PIWIL1 GABRR2 CLIC2 FUCA2 ANKRD13A ANO6 CYP2C9 ARL3 COASY LEPROTL1 COQ9 SCGB3A2 NLRP2 RAB32 PTPRN CD200 EMB DRC11 CELSR2 LAPTM5 ASIC2 MRC2 P2RX5 GDF9 UGGT1 ANKMY2 ILF2 CETP POR ST6GALNAC5 HENMT1 MACIR SUB1 CPA4 C9orf78 HAL LIAS SPIRE1 CUBN MPC1 RABGGTB TNFSF9 CLCN7 TLX1 CRIPTO MSLN TRNT1 KCNK10 ERGIC2 LGALS9 NIN IL36G HAVCR2 A1CF PANX1 SLC19A2 TNFRSF9 RMDN2 CD200R1 PTPRN2 PSTPIP1 SPDEF FAH MEFV ATXN1 UBAP2 ALDH18A1 IL36R RAB15 NOS2 ARX TM2D3 LRRC4 CD207 WDR37 ROBO4 FAR2 ERGIC3 LIPT2 SERPINB2 MYO5B CCDC68 KCNH2 SLC38A1 VSNL1 SAG HCN2 STMN4 RP2 PUS10 TMEM50A CYP27B1 SH2D1A AASDHPPT DDRGK1 TEX14 CDKL5 ITFG2 SLC9A7 DENND1B NDRG3 RMDN3 APOBEC3G ANKRD27 PGAP6 SLC25A14 DCXR SLC1A2 ALG9 SNX24 ASGR2 PANK3 FHIP1B MARCO CLCA1 OLAH RNH1 PEX11G PEX6 IL17RB ASGR1 ST8SIA5 EPHX2 CELSR3 RCVRN TARS1 APOA1 TRPM6 CST7 APOF PLP2 IGF2BP3 IL17RA RAB27A RPH3A GID8 PON2 TNFSF8 CYS1 CD244 EDEM2 WDR4 IL17C ZBTB43 NLRP5 DRG2 DDHD1 PEX1 CDK5RAP3 TNFRSF8 KCNIP2 DSC2 EIF5A2 ALG2 DSG2 SLC1A3 SIRPB2 DCBLD2 FMN2 PANX2 STOML3 SUCO APPL1 SLC9A6 IL25 STOM POC1B DPH3 RABIF MLPH NSUN4 CARS1 APOBEC3F C17orf75 TARDBP HCN4 GYG1 SLC16A7 PACS2 LAPTM4B MPC2 CELF3 TRPM7 ESYT3 CLCA2 METTL13 UCP2 CEP55 TARS3 BAIAP2L1

Column: 12859_2022_4802_MOESM2_ESM.xlsx-Prediction_results_of_agorithms-Unnamed_21
Genes (249): PKM MYC LAMA3 CYP26A1 IRAK1 GNGT1 TGFB1 EPRS1 PDE6D YES1 CPT1A TMSB4X MET ALDOB TRIM28 PCCB RPP25 MED30 LAMB3 RHOV PAK2 RAD23B G6PD CSPG4 TLN1 SERPINE1 LAMTOR1 CASP3 RHOC BMPR1B ROCK1 DRD5 PRKCI HSPG2 LYN AGPAT2 COPS5 INPP5D FZD1 MAPK1 SYK IGF2R PPP3CA RRAGA ADAMTS20 TKTL2 GSTO1 GNAL GAD1 RAD1 CSNK2B TP53 RAPGEF4 HSP90B1 WDR74 MED10 TAB3 CYCS TNFRSF1A PTPN6 SMAD4 CCT6A PLCG2 VAV2 GGT1 BIRC2 YWHAG DERA EHHADH JAG1 CAV1 ITGB1 MINPP1 DAG1 STX1A THBS1 MAP2K6 PRKG2 MYL6 CYP51A1 RAP1B IL11 HSD17B12 CHMP4B MAPK3 LAMA1 NDUFAF6 EXOC6 CNGB1 ARNT PDGFB HRAS ODC1 UGT1A7 HIF1A TNFRSF10B EGFR IRF3 AGRN PLD1 PPP1CC HSF1 CCT5 SHC1 PIP4K2C MYB CDC25C MAPK12 ACSL4 CCT2 H3C15 FABP4 LIPG PIK3CA MTR FADD NOS3 PPP4R1 UGT1A3 HPRT1 TIMMDC1 ADSL TRIM46 PTGES3 CNOT7 GSTA1 GSS CASP6 ASPH BID PDHB AGPAT5 CCT3 GPX8 B4GALT3 GATA4 DVL3 IGF1R ARPC1B PPP1CA PTK2 VIM SMARCA2 DKC1 FGA TRAF2 UGT2B15 PKD2L1 CCT4 PDE6H AKT1 E2F1 DERL1 HSPA5 STAT4 YEATS4 RET IL7R ADAMTS15 TBL1XR1 FZD6 HSP90AB1 PTGS2 NT5E PLXNA3 PTPN1 APAF1 LIPC DCTN1 RAC1 PIK3CD UGT1A5 CASK NFYB PIP5KL1 TNNI3 SHMT2 RHOT2 ARRB1 CDH2 PLCG1 CREBBP IL1B P4HA1 STK3 ADAMTS7 GABARAPL1 CLTA PLCB1 MAP3K5 THOC5 CACNG5 NDUFA12 PTPN11 CACNG3 PPP1CB WNT10A OSMR HSD17B6 MYL7 RHOA PLD3 KDR CALM1 E2F6 UGT1A4 MMP9 PRKCA RAB3IP CACNA1D SMAD2 GPC4 CAD RHOF NOTCH4 SUMO1 CYRIB SEL1L CEL YWHAH WNT10B VPS37C GSTO2 CDIPT VCP THPO NRXN3 SCN8A LPCAT1 ACVR1 MUC12 FGF2 ACTR2 TGS1 CYP26C1 RHOQ CTNNB1 CHMP7 WWTR1 MYH10 HCFC1 SMARCC2 BGN PIK3C3 HSP90AA1 THSD1 IDH3G MAX ALDH1B1

Column: 12859_2022_4802_MOESM2_ESM.xlsx-Prediction_results_of_agorithms-Unnamed_22
Genes (257): HES1 RIGI SLC27A2 STK3 USP46 MED1 SELE UBE2I UGT1A8 FABP4 ACAA2 MMP14 IGFBP3 HDAC1 TFAP2C VDAC3 ROCK1 PCCA PRKG1 SULT1A2 ALDH3A2 TNFSF10 TAX1BP3 PNLIP TJP1 CDH2 NOTCH2 NOS3 GUSB NGF AOX1 NOTCH1 PHOSPHO2 HIBADH ITGB1 GNGT1 FASLG DLD ACADM RALA FOS ESR1 MCCC1 MAPK1 PPARA SCAF4 AKR1A1 CHRNE STK24 SFTPA1 CYP1A2 INS AHCY ARF6 CNDP2 BMP2 TXN SULT1A1 GOT1 CAT SFTPD CASP3 OXCT1 HAO1 OXCT2 TFDP2 MAPK11 GAD1 GLS CYCS CTNNB1 NOS2 PFAS ARNT PFKL VAPB EXT2 SMAD2 PRDX6 HSPG2 MMP2 KYNU LPL CAP1 BMPR2 ACAT2 PRKACB CYP51A1 GORASP2 GNAL PDHX PRKAA2 UCHL3 MAPK14 DICER1 SEL1L HAO2 PRCP CTSG LAP3 ZWINT GLO1 PLG ARRB2 SMAD4 RBPJ ALDH1B1 CAD DEFA3 VCP HSP90AA1 RAP1A HSF1 GPCPD1 E2F1 CYP2C9 APCS TFF1 TSG101 SOD1 HSD17B8 SCP2 B4GALT1 HKDC1 KIT BCL2 MUC20 IL18 ACAA1 NDUFAB1 DERL1 CTH RHOA TCF4 APOB NFE2L2 MAX FDFT1 EHHADH GBA1 GAD2 ACACB YWHAB PCNA YOD1 FNTB NAT1 TXNRD2 GLB1 ALDH7A1 USP10 FXN CASP1 ALB PRKACG SFTPC ZBTB17 PRKG2 SEPHS1 PTMA SUCLG2 PTGES2 MYB PRKAB2 PRDX1 TBPL2 AGXT ITGB2 SMARCA2 H3C15 GDNF FOXA1 RBP2 PLAA SMAD3 NCOA1 AKR1B1 NHERF2 SIN3A GLUD1 NFYC PHKG2 ATF2 EPRS1 RAG2 MOCS3 DBT SDC4 STRADB SLC32A1 NOSTRIN FTCD CUBN ALDH18A1 ACOX2 SUCLG1 TYR LIN7C CD2 MTR CYC1 GLUL LEF1 CYP7A1 NFATC2 CPS1 PPARGC1A MYC VAPA DPYD ASPA PTPN11 LIPC HSD17B12 ADAM20 ALDH9A1 RAD1 JUN UGT2B15 TP53 GPC1 TERT LBP SHMT1 STAM ATP1A1 ST3GAL2 ARRB1 ROBO1 GRHPR GGT5 HSPD1 GNG13 DDC APOA1 HBB FYN AGXT2 GOT2 UPB1 TNFRSF10B CIAPIN1 MAPK3 PGM1 ASPNAT COPS5 KCNQ1 IARS1 PGM2 PHLPP1 PPP4R1 ACSS1 SUCLA2 FASN ZFAND2B ACSS2 IGLL5

Column: 12859_2022_4802_MOESM2_ESM.xlsx-Prediction_results_of_agorithms-Unnamed_23
Genes (49): ZNF584 ZNF606 ZNF605 TAOK1 ZNF519 TWIST1 ZNF768 ZSCAN22 ZNF680 ZNF596 USP14 ACD WASF1 ZNF443 ZNF491 ZNF417 ZNF620 VWA2 ZNF716 ZNF45 ZNF517 ZNF623 ZNF570 ZNF467 ZNF835 ZNF544 ZNF701 THBS2 ZNF790 VCAN ZNF594 TUBGCP5 IL2RG ZNF468 UPF3B ZNF714 ZNF658 ZNF613 ZNF813 ZNF492 SORBS3 ZNF84 ZNF792 TRAF6 TFAP2A RFNG ZNF664 RIPK3 ZNF763

Column: 12859_2022_4802_MOESM2_ESM.xlsx-Prediction_results_of_agorithms-Unnamed_24
Genes (206): POLR2C PPP2R1B BDKRB1 SKP2 HSPA8 UBE2J2 GTF2F2 LPAR2 UBE2E1 ACTB SIAH2 GNB2 RPS20 KBTBD6 SOCS1 LPAR5 GNB5 UBA52 MAD2L1 BTRC RPA3 UBE2F PRPF19 RNPS1 PLCG1 PSMA7 RNF4 UBE2H TRIM21 TRIM37 HDAC1 CDC27 PXN NUP43 PTK2 FBXO2 NUP160 UBE2E3 H2BC13 NCBP1 NRAS UBC GNAI1 CREBBP H2BC15 CUL7 TRIM9 NUP85 NCBP2 TRAIP KLHL21 BRCA1 GNAI2 CSNK1E H2BC21 PSMA8 ARRB2 H2BC11 ANAPC1 SPSB4 FBXO21 FBXL12 UBE2C RAC2 MCHR2 TRIM11 RXFP3 RELA NUP107 UBE2Z H2AC14 GNG8 SKP1 UBE2M ANAPC13 CDK1 EDNRA ANAPC10 RNF126 POLR2D FYN RPA1 FZR1 SPSB2 GNG5 CKAP5 SNRPD3 PIK3CD FBXO30 SRC HSP90AA1 GTF2F1 FBXO17 RNF19A ANAPC11 FBXL7 EIF4A3 POLR2E RPS27A CUL1 UBB GPER1 PIK3CA RNF220 UBE2V2 UPF3B MAGOHB CDC26 H2BC12 LRSAM1 PLK1 POLR2I PSMD2 PJA1 HERC6 AKT1 NPBWR1 KIF18A UBE2S ANAPC5 BTBD6 H2AC20 TRIM28 FBXL4 H2BC5 ANAPC4 TRIM32 UBE2B DVL2 POLR2J PSMB9 TRAF7 PJA2 GNB4 CDC20 FBXO27 UBE2I APP FBXO4 RNF7 CASC3 PRKCA HERC5 RFC4 ALYREF GNB3 UBE2L6 UBE2D1 CCNF CBLB UBE2Q1 CXCL8 SRSF9 RNF25 H2AX CBL RNF34 TP53 CDC34 MAGOH PPIE POMC FBXO41 UBA5 CUL5 ASB9 TAS2R43 AQR POLR2G PMCH KEAP1 UBE2R2 FBXO6 CTNNBL1 ITGB1 RANBP2 SMURF2 H2AZ2 KLHL22 POLR2B ELAVL2 PPP2R1A MAPK1 PSMB2 FBXO44 GNGT1 MIB2 SIAH1 POLR2K NEDD4L CENPE CCNB1 DTX3L H3C15 GNG10 KLHL5 PPP2CB FBXL19 H2AZ1 RPS27 ADCY3 RNF217 UBE2O CDK2 ASB13 TAS2R46

Column: 12859_2022_4802_MOESM2_ESM.xlsx-Prediction_results_of_agorithms-Unnamed_25
Genes (223): UBC ADCY7 DVL2 RAC3 GNB3 CSNK1E H2BC12 PIK3CD CXCL8 MGAT5B HRAS HAP1 ITGA1 ARRB2 ALG3 ENTPD3 H2AX GOLGA7 MGAT4A CCNB1 SUMO1 SPIRE1 NOTCH2 ADCY10 VAMP2 RHOC RELA MFAP5 ACTB H2AZ2 IL38 MAX NCBP2 ERV3-1 NPC2 UGT1A9 EP300 CDC42 PLK1 GNAI1 COQ5 MYB EVC2 CDKN1B CDK2 PON1 IL36A PRKACA FBLN1 CDK1 PAFAH1B1 HSPG2 FYN B4GALT1 CLCN7 UBB KCNF1 E2F1 PAK2 MAPK3 H2BC5 HTR3E ACTN1 PRPF19 PVR APP MAPK1 UBE2D1 CEBPB PGP NFKB1 CCT5 HSP90AA1 DISP2 RPS27 WIZ CDC20 PPP1CA SF3A2 GNG5 PLCG1 GNGT1 HDAC1 EDARADD LRRC40 GNG10 CHRNA4 UBA52 CREBBP NOTCH1 H2AZ1 EIF5A2 DHPS SELL GNB5 LAPTM4B FN1 PRKCA PCNA WNT5A BTF3L4 TFRC SRC BAD GK MAPK10 KCNAB3 PIK3R3 GSK3B CHML H2AC20 GAD2 GNB4 H2AC14 UBE2I ADCY3 PPP2CB TCEAL4 PPP2R1B PPP2R5D RXRA ZDHHC9 NRAS POLR2I CKAP4 PELP1 RAET1L EXTL3 NPC1 RPS27A IL17RA CAD ANXA6 EHHADH TP53 YARS2 LYN RHOA EXTL2 H2BC13 H3C15 ANO6 RPH3AL VPS33B POLR2D LPAR2 HIF1A IL25 SYT1 JAK1 ATF2 SOS1 HSPD1 NUS1 HSP90AB1 TGFB1 PPP2CA NCBP1 RAC2 RUVBL1 POLR2C CFH ZNF396 GRB2 CBLB ITGB1 NUP107 MGAT4B H2BC21 NDUFA12 H2BC11 MAPK14 POLR2J CDC42EP2 CHRNA5 COQ7 AKT1 DEFB126 ESR1 ITGAV POLR2E H2BC15 PXN SMAD4 UROD CTNNB1 PTPN11 CDK11A TRIM72 RPS20 CBL PIK3CA TRAF2 CDC42EP3 MGAT5 PGBD1 GNAI2 STOM EGFR CREB1 SPIN1 COQ9 NOS1 NCOR2 DYSF DERL1 STAT1 IL2RA TRIM28 MYC PEX6 CCND1 IL36R ADH5 MAPK11 PPP2R1A POLR2K ATM POLR2G PTK2 RAB8A HSPA8 LCK

Column: 12859_2022_4802_MOESM2_ESM.xlsx-Prediction_results_of_agorithms-Unnamed_26
Genes (245): CISD2 GLG1 CUBN CLPP TMPRSS2 LAPTM4A GABRR2 HMBS SLC4A2 ANKRD27 MAP4K1 PVR HYCC1 GALNS CD70 HAGHL SELL GREB1L LAPTM4B F10 TACC1 SPA17 ERGIC2 NIN UNC119 COLEC10 MSI1 PIGA GABRR1 CFH PRCP SLC39A3 PDZD11 L3HYPDH RPH3AL GYS1 DAO FXR1 DHPS DAGLA CEP55 SEMA4F CLCN7 CDCA3 ARL2BP PIGL UROD TMPRSS4 BEST1 MCAT TEX14 KRT17 SPIN1 PEX6 WDR4 MAPK8IP2 ANXA5 BOLA3 TNFSF8 CELSR3 ULBP3 CDK5RAP3 CARS2 PEPD ALG2 NACAD ALG3 GLRB STK16 DDRGK1 NUDT10 EDARADD HTR3E GGA1 C12orf57 AIP NTNG2 GOT1 MTERF4 DEFB126 INSIG2 ARL2 ZC3HAV1 FXR2 CD27 DISP2 ACSL6 PEX26 TFPI PYGM EDEM1 ALCAM DDHD1 TTC7B FUCA2 DAZAP1 RBMS2 PLXNB3 HOOK2 AMACR PPT1 TRMT6 PRPH GATC SLC27A2 RPAP1 CHML CGGBP1 POMT1 SPAM1 NSUN4 PHOSPHO1 ULBP1 KCTD13 SFTPB RAB27A IGLL1 LEPROT TCEAL1 P2RX6 CCDC68 SETDB2 TNFAIP1 GMPPA DNAJB5 OSBPL10 MSX1 LMF2 LRRC4 CHAT CIC EMB HOOK3 STOM NARS2 SLC16A7 HAGH SLC16A3 DAGLB NUDT11 CDC42EP2 PDCD2L EIF5A2 GPN2 CCDC91 METTL1 QRSL1 UNC119B SOAT2 NAP1L5 ALG9 PGAM5 LRRC40 GATB UGGT2 CTDSPL FLII WIZ CARS1 PRMT3 CKAP4 YARS2 ULBP2 ERV3-1 SLC6A13 SERPINB1 PGP KRT6A LMF1 CDC42EP3 DYSF SELE AHR HAP1 AKAP14 ATXN1 EXTL2 RBMS3 CYP8B1 FCAR RAB32 DEFA5 NPHP3 CH25H FUCA1 TRMT61A ATP7A SLTM TES PGM1 PON1 MAN2C1 ERGIC3 EVC2 RWDD4 INSIG1 EDEM2 BOLA1 AIFM3 SH2D1A CD6 SLC6A11 TLX3 OXSM SPDEF EDEM3 AGA TCEAL4 NEFH CLPB TNFRSF8 PPP1R3F SPIRE1 BTF3L4 IL17RA UROS NAPSA IGBP1 TMEM50B PMM1 SLC16A1 NIPSNAP1 HSD3B7 UGGT1 SLC26A7 EDAR DDHD2 HDGF MSX2 RNF207 VPS33B SFPQ ALG11 ARL14EP COLEC11 POMT2 AMN ARX ANO6 DRG2 IL17RC LRRFIP2 MAN2B2 SLAMF6 CPA4

Column: 12859_2022_4802_MOESM2_ESM.xlsx-Gold_standard-_CGC_gene_list-ABI1
Genes (603): NUP98 CHD4 ZFHX3 CCND1 DICER1 MPL AKAP9 BIRC3 EP300 ZNF384 PIK3R1 CRLF2 KDSR SF3B1 GPHN SSX1 BUB1B LCK ARID2 TRIM33 DEK CIC IDH1 RHOH RAC1 AMER1 CEP43 ELK4 NUTM2B SND1 TBL1XR1 FSTL3 SHTN1 GNAS EIF3E PDGFRA PRKACA CREB3L2 FANCG ATF1 EML4 CAMTA1 NCOR1 MLLT11 FGFR1 HOOK3 CDKN1B SBDS CALR NPM1 SFPQ MTOR BCL9L ARID1A MSI2 WDCP TSC2 ERCC5 TET1 MYCL KAT6A PWWP2A PTPRB VTI1A EBF1 NIN IL6ST ZMYM2 TRIM24 SOX2 RET FBXO11 TP53 PCM1 FES FLT4 HRAS LPP JAK1 FOXA1 MNX1 ACSL6 MAP2K2 WRN HOXC13 MAX PRRX1 HNRNPA2B1 MRTFA ABL2 SSX4 HEY1 LASP1 RALGDS HOXA9 HLA-A AFF3 RNF213 DDB2 KDR BCL7A DDR2 KDM5C HNF1A MAFB GMPS PMS2 STAT6 FIP1L1 DCTN1 MITF SS18L1 PAX8 PTPRC RPL10 RBM15 PBRM1 FOXO3 BCOR RMI2 NUTM1 PRDM16 ERCC2 AKT2 BRIP1 CBFB FLI1 CDKN2A DNM2 MLLT6 JAZF1 CACNA1D AFDN ATR ECT2L ASXL1 APOBEC3B BMPR1A XPC NSD2 PTPRK PRKAR1A MYO5A ERCC3 LCP1 IL21R KMT2A NCOA1 CEBPA EXT2 NRAS TCF3 CCNE1 PDGFB U2AF1 CDK4 PDE4DIP EWSR1 SMAD4 RAF1 RUNX1T1 CREB1 SPECC1 RAD51B MAF NR4A3 DAXX PREX2 FANCE WAS LRIG3 FBXW7 NACA BCL10 ERCC4 UBR5 SOCS1 STIL BRD3 CCDC6 LEF1 PICALM PPFIBP1 TRB GPC3 ALK PTPRT PRDM1 OLIG2 TRA CDK12 RANBP17 LYL1 CIITA NCKIPSD CREBBP GATA1 BCL3 ETNK1 SMO NCOA4 TRIP11 KLF4 RAP1GDS1 PHOX2B TGFBR2 NSD1 AKT1 SDHB PTPN13 PIM1 FNBP1 FAT1 H3C2 ETV1 SET RSPO2 MED12 IKZF1 POLE COX6C MEN1 AXIN1 FLCN FOXO4 TNFAIP3 SS18 MN1 MYOD1 HOXC11 RSPO3 EZR KDM5A TFPT WT1 TENT5C SMAD3 STRN CDKN2C PDCD1LG2 XPO1 MUTYH OMD TRRAP KEAP1 DDX3X PSIP1 CDX2 CD79B SDHA SMARCD1 NOTCH1 AR LRP1B TAF15 MAP2K1 TAL1 THRAP3 CD74 ZCCHC8 TLX1 FANCD2 PPARG HSP90AB1 FUS DNAJB1 BAP1 TRD MLLT3 KDM6A ATP1A1 ATRX EPS15 RBM10 CD79A MALT1 RAD21 RARA QKI NFE2L2 BCL11B ETV5 PATZ1 SPEN YWHAE ROS1 MDM2 JUN ELF4 CARS1 FOXO1 MYH9 TTL FHIT BRCA2 MYH11 PIK3CA FLT3 HIP1 TSC1 CLTC CHIC2 COL2A1 FOXL2 TNFRSF14 GATA2 FGFR2 NF2 ACSL3 POU5F1 ASPSCR1 POT1 MYD88 ERG STAT3 RB1 SRGAP3 GNA11 KIF5B TPR SDC4 HERPUD1 B2M AFF4 CBLB GOPC FAM131B TNFRSF17 ITK FCGR2B USP6 RNF43 CBLC NTRK1 CNTRL HLF IRF4 PPP2R1A STK11 TERT BLM TSHR TFRC MYC SPOP IDH2 KAT6B FGFR4 IKBKB NBN SALL4 FOXP1 ABL1 PRF1 TMEM127 PALB2 MYCN ARNT PLAG1 NUMA1 TCF7L2 SH2B3 H4C9 HOXA13 CASP8 MLLT1 SMARCB1 CNBP IL7R MSH2 RPN1 EXT1 PDGFRB SMAD2 ARHGEF12 BTG1 FEV CDH1 LIFR KMT2C LMO1 ERC1 HMGA1 SDHC TLX3 H3-3B KIT PTCH1 SUZ12 APC SH3GL1 LMNA MYB DDIT3 IGK SETBP1 CEP89 CRTC3 GRIN2A CANT1 ZRSR2 P2RY8 BCL2 ACKR3 BRAF SLC45A3 BRCA1 ZNF521 MSH6 MET ZNF331 EGFR TOP1 TFE3 ACVR2A MAPK1 POU2AF1 KNL1 NOTCH2 MECOM CCNB1IP1 ARHGAP26 SDHD EIF4A2 CHCHD7 NKX2-1 CARD11 TRAF7 NCOR2 ATIC PML PER1 DDX6 FCRL4 PTPN11 ERBB3 EZH2 CXCR4 BCR ATM PPP6C RHOA NUTM2A LZTR1 TCF12 REL NDRG1 ARID1B TET2 MSN HMGA2 ACVR1 SUFU SMARCE1 WIF1 CLTCL1 CHEK2 HSP90AA1 MTCP1 PIERCE2 LHFPL6 COL1A1 ERBB2 TMPRSS2 USP8 PAFAH1B2 IL2 RUNX1 CUX1 NRG1 EPAS1 CBFA2T3 PAX5 KRAS TPM4 TCL1A NCOA2 PLCG1 CYLD PPM1D BCL6 BTK CDC73 GAS7 ELN PTK6 WWTR1 SRSF3 SMARCA4 MLF1 PBX1 CD274 RPL5 MUC1 ALDH2 SYK TP63 FANCC SDHAF2 MAP2K4 MLH1 MDM4 JAK3 NAB2 FH FAT4 ZBTB16 MAP3K1 SRC DNMT3A GATA3 H3-3A KLF6 CCND3 CLP1 TAL2 AXIN2 CTCF ATP2B3 TCEA1 TPM3 ELL NT5C2 DDX5 MAP3K13 RANBP2 KCNJ5 CSF3R LSM14A PCSK7 RPL22 FAS BCL11A HOXD13 CTNNB1 NF1 KIAA1549 IGL NFIB PRCC BCL9 IGH STAT5B CRTC1 PHF6 DDX10 CDK6 TBX3 DROSHA NUP214 PAX7 FANCF ESR1 SFRP4 TFEB FGFR3 JAK2 BRD4 VHL CDH11 NFATC2 STAG2 SLC34A2 NSD3 TRIM27 SRSF2 CNOT3 BCORL1 PMS1 CLIP1 HIF1A CBL CCND2 PTEN CREB3L1 XPA GOLGA5 PAX3 MAML2 NFKBIE FUBP1 NONO RECQL4 NFKB2 FANCA ERBB4 HOXA11 TFG MLLT10 ETV6 KTN1 KLK2 NTRK3 SNX29 HOXD11 ETV4 SETD2 SSX2 RABEP1 KMT2D LMO2 AFF1 GNAQ

Column: 12859_2022_4802_MOESM6_ESM.xlsx-Survival_result_of_PDGPCS-Unnamed_1
Caption: survival results of PDGPCS and IMCDriver on four cancers were shown in Additional file **6**  Additional file 6. Survival analysis results for top50 ranking driver genes of PDGPCS and IMCDriver on four cancers by using an online tool GEPIA2
Genes (50): FOS TLR2 MAPK1 BCL2L1 UGT1A3 ARTN VDAC1 PRKACB ITGB8 ALOX15 BCL2 TP53 GPX5 PRKAR2A PCNA ACOX1 IL7R SRC NRIP1 P4HB ALDH3A2 ACAA1 YWHAB CAD CTNNB1 GRB2 LYN ESR1 CCR3 RAC3 ALDH7A1 TRIM45 PLCG1 GOT2 DBT CYP2C8 FKBP1A COPS5 BGN RAC1 SOD1 NCOA1 GOT1 ARNT NCOA2 MED1 EHHADH RHOA PLXNA3 CFL1

Column: 12859_2022_4802_MOESM6_ESM.xlsx-Survival_result_of_PDGPCS-Unnamed_6
Genes (50): ACACB TXN BCL2L1 SDC1 EHHADH PPP1CA PPP2R2C TRAF2 RAB3A GAD1 ILK CDC42 MAX TP53 TRIM28 PYCARD CYCS RAC1 SMAD4 NOS2 MYC PTP4A1 ADSS2 FN1 RALA SHMT2 PLAU STAT6 MMP9 MEF2D GRB2 NOTCH2 MAPK1 GSS CAD PRKACA ALDH1B1 CYP2C8 CARM1 SHC1 DGKZ YWHAZ GNG13 ATP1A1 RHOA HSP90AA1 SOD1 CAPNS1 COPS5 CASP3

Column: 12859_2022_4802_MOESM6_ESM.xlsx-Survival_result_of_PDGPCS-Unnamed_11
Genes (50): CITED2 PHKG2 H3C15 TYK2 ARNT ASAP1 ETS2 MAPK3 PRKAR1B ITGA2 PRL GNAL GGT7 NOS3 STAM NFATC2 CTNNB1 SIN3B MYC SMAD4 SDC4 ESR1 FYN PROCR GOT2 TP53 TKT RAC1 FGF3 PLXNA1 PLXNA3 NOTCH3 YWHAB CDK8 ALDH1B1 RALA HSP90AB1 RHOT1 MAP2K3 PLCG1 ITGB1 E2F1 CCR8 CDC42 PRKACA PRKACB NHERF2 CYP2B6 PARD6B GNGT1

Column: 12859_2022_4802_MOESM6_ESM.xlsx-Survival_result_of_PDGPCS-Unnamed_16
Genes (50): HSP90B1 TBL1XR1 PIK3CA HSP90AA1 IGF1R TGS1 ADSL PIK3CD ROCK1 HIF1A PTGS2 TP53 RAC1 MTR SHC1 MYB EGFR ASPH LYN NT5E STX1A PLD1 HSD17B12 GGT1 CYCS UGT1A5 EHHADH H3C15 MAPK1 AKT1 UGT2B15 GSTA1 PTGES3 PLCG1 PPP3CA PRKCA IRF3 MYC RAP1B GSTO2 CREBBP GNGT1 EPRS1 LAMB3 FADD MAPK3 HSF1 ARRB1 TGFB1 MAX

Column: 12859_2022_4802_MOESM6_ESM.xlsx-Survival_result_of_IMC-Unnamed_1
Genes (50): PSMB6 PPM1D PSIP1 NBEA ASPSCR1 TAF15 PPP1R3B EXT1 MLLT6 CXCL16 PDCD1LG2 STAT5B WRN TNKS AXIN2 PER1 SRGAP3 MAFB UNC5D PTPRT CASP3 MED11 WT1 RBPMS SOX2 OLIG2 NRG1 TP53 CDKN2A MLLT3 TBL1XR1 ETV5 ABR U2AF1 NFIB POLE DEFB1 TAL2 KIF5B HRAS RECQL4 DEFA4 NCOA4 OR3A3 ERBB4 TOP1 NF1 FANCG RAB11FIP1 ALOX15

Column: 12859_2022_4802_MOESM6_ESM.xlsx-Survival_result_of_IMC-Unnamed_6
Genes (50): RNF2 PRKCB MYC ELF3 MAF HERPUD1 PFDN2 CDC73 HLX NSL1 ELK4 DDR2 IL6R CBL FH SOCS1 RGS7 PTGS2 MDM4 TAF15 TPM3 TNFRSF17 CACYBP USP6 OR2G6 CDK10 MYH9 MPZ AKT3 NTRK1 PTPRC CDH1 NTHL1 CYLD ZBTB16 CBFB STAT3 CREBBP ARNT CCR7 S100A7 RASSF5 MRTFA PBX1 MYH11 MUC1 S100A1 FCGR2B TERF2 ATP8B2

Column: 12859_2022_4802_MOESM6_ESM.xlsx-Survival_result_of_IMC-Unnamed_11
Genes (50): NDEL1 PTK6 NCOR1 LCP1 TP53 SMAD4 IKZF1 NDRG1 CARD11 CDH17 HR IKBKB SS18 SH2D4A NCOA2 DCC TOP1 NDUFV2 CYSLTR2 HEY1 EXT1 ID1 CDH2 CUL4A SMAD2 POLI SOX7 EDN3 CDH19 PTPRT RUNX1T1 WRN GRP SDC4 PLCG1 RAB31 ARHGEF10 SRC COX6C MALT1 MC2R SENP3 ZMYM2 BCL2 APC FGFR1 SALL4 CCN4 CNTNAP2 TCEA1

Column: 12859_2022_4802_MOESM6_ESM.xlsx-Survival_result_of_IMC-Unnamed_16
Genes (50): TBL1XR1 RAF1 PAX5 CTNNB1 FANCG LRP1B MYD88 PSIP1 PBRM1 MLLT3 TP53 ROBO2 NCKIPSD TGFBR2 ETV5 FBLN2 FANCD2 DCC PIK3CA FOXP1 MITF RAD21 PTPRD TCEA1 SETD2 GATA2 HEY1 FAT1 GMPS EXT1 BCL2 MLH1 SRGAP3 LPP CDKN2A EIF4A2 PDCD1LG2 JAK2 RECQL4 COX6C SOX2 XPC ATR CCR4 MYC CD274 VHL NFIB CACNA1D PPARG
